Source: Rummagene, which extracts columns of genes from supplementary tables. Genes are given as human symbols even where the study used another organism, and not in the table's order.

Genes (8): CCL2, CX3CL1, DDIT3, EIF2AK3, HSP90B1, IL6, PPP1R15A, RPL13A
Column: cddis201126x1.doc-0-Gene_name
Caption: Click here for additional data file

Genes (8): CCL2, CCL5, CX3CL1, CXCL1, DDIT3, HERPUD1, P4HB, TBP
Column: cddis201126x1.doc-1-Gene_name
Caption: Click here for additional data file

Paper: PMC3122058
